Source: Rummagene, which extracts columns of genes from supplementary tables. Genes are given as human symbols even where the study used another organism, and not in the table's order.

Genes (13): CD19 CTLA4 CTPS1 EPG5 LRBA NFKB1 PIK3CD RNASEH2B SH3KBP1 STK4 TCF3 TNFRSF13B VAV1
Column: fimmu-16-1602820.nxml-Table_4-Gene_variant

Paper: PMC12283719
